Paper: PMC8162208
Gene lists read by software from the paper's tables and supplementary files (Rummagene). Names were converted to human gene symbols, whatever the organism studied; row order is not kept.

Column: Table_2.xlsx-Sheet1-Gene
Caption: and 274 circRNAs were specifically expressed in docetaxel-sensitive cell lines ( Figure 2A and **Supplementary Table 2**)  Click here for additional data file
Genes (567): GEN1, SUSD4, XRN1, PAPPA2, ALMS1, SGMS1, PHLPP2, ADAMTS16, PPFIA1, FRAS1, RAD23B, NUP107, ABCA1, COA1, ARHGAP5, ZNF3, TMEM131L, ZC3HAV1, CCDC18, EZR, PARD3B, NDFIP1, MYOF, MSH3, GPBP1, MARVELD2, ANP32E, ANKRD28, AP4E1, UBAP2, SYTL2, LARP4B, TSLIG3B, ATG7, SRBD1, TRA2A, TFDP1, ZNF410, ZNF577, SDHA, MOCOS, RAP1B, SLC38A9, CEP192, ARHGEF12, ADAMTS19, EPRS1, CSPP1, ANP32B, ATAD5, PDHX, SLC25A40, NEDD4L, HECTD1, NIPBL, TRIM37, AKAP9, ANKH, PHF14, CPSF3, WARS1, PCLO, PBX4, MBD5, GNS, SETD2, MAP4K5, NCOA3, DNA2, TCF12, FRMD4A, PTPN14, ZMYND11, BRIP1, GRM4, STAG1, MVP, RNF13, MTCL2, ITSN2, TSPAN3, JPH1, FTO, RRM2, SUZ12, MTCH2, RC3H2, JMY, GLCCI1, VWA8, KCNH1, TRIP12, JADE1, RASA3, KITLG, CLIP2, TRPC4AP, SLC9A7, VAV2, ABI1, MKLN1, DHTKD1, SLC16A10, DCLRE1B, PIK3CB, IFT81, LRPPRC, PDLIM5, STARD9, FKBP5, SLC30A6, PRR14L, DENND4A, SIRT1, ITGB6, PIGX, PRELID2, G2E3, XPO5, NCOA1, KIF11, USP39, SMARCC1, SKIL, SCAMP1, PANK2, PLCXD3, PPM1D, GPALPP1, TJP1, PIGB, CDK19, CORO1C, INTS2, PLCB4, FOCAD, XPA, ZNRF2, MYO6, SLC7A2, PLCB1, LRBA, FBXW7, BIRC6, WDR44, PPP2R5A, PIP5K1A, KPNA1, PRDM5, CAP2, EHMT1, RANBP17, KBTBD2, RAD51B, FAM120B, NARS2, ADGRA3, EFR3B, KLC1, TTC27, QSOX2, GFOD2, CEP350, SPG7, ATOSA, CHD2, TBC1D12, TIAL1, PITRM1, TUT7, ARIH1, CLEC16A, SYNJ1, CEP112, UTP20, XRCC5, RBPMS, ZFR, RMND1, PUM1, HSD17B4, GSK3B, ETFA, SH3BP4, SUN3, LRP1B, RCAN3, PPP4R3B, IPO7, GNPTAB, ANKRD42, ZCCHC4, INTS8, DDX1, BCAS3, APPBP2, SPECC1, DZIP3, NDUFA13, SPAG9, MLH3, TTLL5, TRAPPC13, DLG1, TRDMT1, NRF1, SMYD3, ASH1L, DNM2, CBLB, KHDC4, ECPAS, SOBP, MAPKAP1, PPP1R13B, PCCA, NUP153, AGAP1, PLOD2, FXR1, STIP1, CCDC138, PDS5A, PPP3CB, EIF4B, CROT, AKT2, PHACTR2, SUGP2, ICA1, NAV2, RUNDC3B, TOP6BL, PPA2, SEMA3C, PRRC1, ZMYND8, MALRD1, WRNIP1, UAP1, TRPC1, BPTF, GDAP2, PSMD5, G3BP1, LARP4, NPAS3, RINT1, NEK4, TIAM2, PIGK, TAF1, RERE, ZMYM1, RAB1A, TBC1D31, ABCC4, ARMC9, AHI1, ABCC1, RAB28, ZNFX1, DYNC2H1, BMP2K, TSEN2, RASA2, CDK14, FARS2, XPO4, ATG5, ABCD3, NPLOC4, DRC8, TMEM209, ADD1, GBF1, CARS2, PICALM, ZKSCAN1, MYO9B, PIK3R3, ABL2, BCL11B, ERCC6L2, RBCK1, OPHN1, FAM193A, PRR11, CTC1, HIF1A, STK10, PPP1CB, DDX46, ZNF257, INSR, UNG, RPN2, WDFY2, ARHGAP29, NUP155, PHKB, NFATC3, PIKFYVE, TBC1D4, AKT3, SNX1, PARPBP, TIAM1, TOGARAM1, PHLDB2, DDX6, EIF3B, DCBLD2, ADAMTS6, GMPS, OXR1, PGAM5, GINM1, ASAP2, DIDO1, ACBD6, MALT1, PTGR1, PITPNM2, FANCA, FGFR1OP2, TRIO, TCF25, FBXL17, TLK2, PRC1, CDC73, MLPH, MAP2K4, DNAJC1, RBBP8, CBX3, RIPK1, PUM2, TRIP11, PCNX1, KIF18A, GSAP, KIAA0319L, OGDH, LDLRAD4, NPEPPS, SCAF8, VPS13B, MCCC2, TTC39C, NAV3, METTL16, SEC11A, IFNAR1, NBAS, EIF3D, DIAPH3, CDK5RAP2, TMEM245, SNAP23, ASCC3, DENND1B, RALGPS1, CFAP44, CRIM1, PEX1, ARHGAP26, SH3GLB1, TNRC6C, PTPRK, BCAR3, TRAPPC10, RB1CC1, SWAP70, MIB1, TCFL5, SULT2B1, FLNA, TLE1, PFKP, RUVBL1, LSM14A, ACACA, ATRX, NMD3, DIP2C, PPP3CA, VPS41, LYST, OMA1, NAP1L1, BRIX1, FGFR2, RHOT1, HIVEP1, SNX13, ZBTB10, SMAD3, RICTOR, AFDN, ADAMTS12, PHF20, PGR, AFF3, RUFY3, PDE8A, USP37, RDH11, SCUBE2, ANKAR, DIP2A, INTU, AGPS, ARL1, NNT, CUL5, TUBD1, SAMD4A, BLTP3B, TANC1, SDCCAG8, VPS37A, RBM33, CEP250, SLCO4A1, CAPN7, ATF7IP, DGKH, ZFX, GNB1, HDAC8, RABGAP1, KMT2C, EVL, CEP170, NUP85, CHD4, MPPED2, ELAPOR2, BICD1, LIN54, SLC9A8, STXBP4, PARP12, ACP6, CNBD1, SCRN1, YME1L1, TTC23, APPL2, DOCK5, VASP, RPN1, SPAST, TRMT61B, SGTA, ANKRD36B, DOCK1, EVA1A, RSL1D1, ATP8A1, CHD9, ABCB9, BICRAL, ABR, PTPN2, PPP6R3, FARP1, AFF4, KCMF1, ADSS2, AGTPBP1, DAGLB, ZCCHC2, EPHA3, GPSM2, TMEM106B, SPATS2, CCAR1, ELOVL5, SEC24A, ASPH, TBC1D22A, SLC16A3, NRXN3, NCKAP1, CEP20, USP22, CHFR, HSPA9, SLMAP, PTK2, GFPT1, USP3, PDCD10, DSCAM, WWP1, ATP6V0A1, ELF1, SNX14, RTTN, KLHL28, CPAP, GON4L, TMOD3, WDR25, WDR27, ARFGAP1, TAMM41, INO80, ARHGEF28, MYO9A, CDC5L, PRRC2C, UBN2, USP32, NF1, RBM5, STK33, HDAC9, MAP2K5, DNAH14, ERC1, ARPC2, ANK3, POLA1, RNFT2, TENM3, ASAP1, NUP43, ARID2, BROX, HIPK1, POGZ, AIMP2, POLR1A, ARCN1, UXS1, MAPK1, ABI2, DNAJC16, MAGI1, RNF169, CDH18, ARFGEF1, SEC31A, SMARCA2, EMSY, SOS2, MTMR3, ABCB1, DGKI, GNL2, HP1BP3, SIN3A, NXN, TUBGCP4, TADA2A, RBM26, LIG1, LARP1B, CDC42BPA, ATF2, JARID2, CDC27, GPR137B

Column: Table_8.xlsx-Sheet1-Gene
Caption: the 8 eligible miRNAs, and performed KEGG pathway analysis for the target genes ( **Supplementary Table 8**)  Click here for additional data file
Genes (1752): CRYBB3, PAPOLG, SLC19A3, ARL10, CDC42SE1, TBKBP1, GNA12, ALDH3B1, RNF20, TMEM154, DMAC1, SNRNP25, MYL7, CACNG8, PCDHA6, LDHD, ESAM, SMC2, TPCN2, FARP2, ZNF257, ROPN1B, CD8B, L1CAM, CLEC18C, THAP6, TMEM95, ADAMTS7, PTPRD, KCNE3, RGP1, BBS9, EIF4A3, CCND1, KHDRBS3, KMT5C, DPPA2, PCDHA12, ABHD12B, LMF2, RANGAP1, PIP5K1A, CC2D1B, DMRTB1, CLCNKB, ZNF213, GPT2, LOC100129098, CASP2, IGFBP2, FCHSD1, RITA1, YWHAQ, LYRM2, RHOBTB1, ARMC8, PCDHA10, NLN, INTS9, HLA-DPA1, MYORG, TRAF2, FAM219B, RIMOC1, GLUD2, EVC, TMEM82, SHISA7, MXI1, CYP4F11, PSME1, PPA2, PCK2, C2orf76, KDM4B, DISC1, OTOR, PIEZO2, HOXA7, MLN, PCDHA5, CIAO2B, DEFB106B, KIAA2013, TDRKH, PRRC2C, EPB41L4B, TBC1D14, NRF1, BACH2, PDPN, SCML2, DDX3X, CD151, CLDND1, ZNF23, LYRM4, BPY2B, TRABD, CHURC1-FNTB, CUTC, DIRAS3, BPY2C, SLC25A45, ING3, ZUP1, LARGE2, PLPP6, RAD54L2, CFAP144, KCNN3, GBP3, MERTK, RNF39, CHRNB4, EPB41L5, KCNJ15, DYNC2H1, BHLHA15, VHLL, PNMA5, ZNF564, ABCB9, ORAI1, ZNF395, PCDHAC2, STMN2, CHRNB2, AURKA, PAAF1, TRIM49, DLGAP3, SORCS3, ANXA6, GCSH, GPBP1, PCDH11X, PRKCH, BRD4, UPF1, GOLGA5, ARID1B, RHOG, C3orf18, AGER, MCOLN1, PCDHA7, ANKRD13B, TMF1, ROMO1, C1orf21, DAOA, CAPN9, RUFY4, TTYH1, TBC1D22A, CCSER1, ISCU, ERBB2, ABLIM2, TARBP1, SEPTIN5, LBH, HS1BP3, GLP1R, WNK2, ALDH3A2, SCUBE3, PPIC, EGLN3, HES7, CEP104, NREP, MMP1, KREMEN2, CTAGE6, GRID2, STAC, ANKRD10, FAM167B, DLX6, SH3BP5L, SETDB1, DUS2, EMP1, ARHGAP12, C1orf54, NPM3, ABHD12, NHLRC4, L3MBTL4, CPLANE1, NMNAT2, PRADC1, SLC25A35, UCP3, PSG3, PAQR6, H2AC4, RNFT2, BBS4, TPM2, CLTA, KBTBD13, RAB36, FAIM2, PRMT2, THPO, NDUFB5, MPPED2, ALDOA, UTP6, RAPGEF1, SLC16A14, SORBS2, AP1S3, AREL1, PRR3, SCTR, C2CD3, IL9R, MCM8, CHST8, TEX19, USP17L22, DNAJB8, AMZ2, BPIFA2, SAXO1, ZNF529, CHSY1, ATP5IF1, PDE9A, STAMBPL1, TDG, ZBED8, DHH, ISG20L2, KMT5A, PLCB2, FN1, SLCO1A2, SEC11C, PRAMEF6, VASH2, CELSR2, CTNNA1, LSM11, TRMT44, FBXW4, BET1L, IGLON5, ZNF773, CLEC16A, ZBTB7C, PTH1R, GNB3, FOLH1, RELT, TCAF2, NTM, DAP3, FNDC10, UBTF, UBE2D4, CAPG, ABCB1, FAM3B, TMEM236, PCBD1, TRPM5, SMIM7, CUL9, WFDC12, FBXL19, HTT, RAD17, CDH4, COX7B, THOP1, RRAGC, CWF19L1, PRAMEF18, RAB13, POMGNT2, IGFL3, TMEM237, GLIS2, LMBRD1, FLII, NLRC3, SLC22A31, MAG, AP3D1, MRPL13, CTAGE15, C1QL4, MLIP, ZXDC, CYB561D2, HACD3, DCAF5, TBX5, VSX2, NAIF1, COL6A3, BIN3, BRD2, PTGR1, DGKG, DNMT3A, CD226, MYOM2, RPL31, KCNG4, LGALS12, PITPNM2, SLC25A22, PCCB, DRD2, FUNDC2, FLOT2, EXOC8, SNTA1, RTL5, CAPN6, MICAL3, STRA6, ZNF704, CIMAP1A, P3H1, SLC18A3, MEMO1, RIMS4, HIC1, MYCL, ABRAXAS1, EGLN2, SYMPK, ZFP28, AOC1, ASTE1, GUF1, DGKD, ZNF248, RXFP1, SBNO1, SMIM12, LTA, GALNT18, USP36, ATP2B2, NPHS2, PYCARD, NFYB, PSKH1, DRAP1, TYMS, BRI3, SLC43A1, CCDC110, RNF217, NUP210, MRPS9, SNRNP40, KCNJ5, THG1L, NPDC1, SLC38A1, SERPINB5, PSG8, PAM, DEDD2, IL1A, AFMID, BRD8, ACSS3, TTC3, TRIM49C, PFDN1, NCOA7, DEFB106A, PABPN1L, TREML4, NBEAL1, AHSG, ZNF419, IGLL1, ASCC3, SPON1, LAMTOR1, WRAP73, C2orf68, SUMO2, TPST2, STOM, SLC38A4, GPATCH1, EIF2AK4, ABCD3, NR2C2, SPATA31D3, ADH6, UBOX5, SESN2, MARCHF1, RLF, FRMD4B, CARMIL1, MED12, RXRB, CSNK1D, COQ3, SHE, ZBTB47, PTBP2, KATNA1, GNB2, ABR, BMAL2, ATP5MC3, CDH11, MYBBP1A, PRR15, KIAA1958, HEPACAM, GABRP, KLHL28, CXCL2, ARHGAP39, STX4, N4BP2L2, PRXL2C, SCPEP1, MSRB2, RAB35, ZNF592, MAGOHB, SELENOV, CDC34, ST3GAL5, SLC39A13, EYA2, MIER1, METTL1, HLA-E, SYNGAP1, ETNPPL, LIN52, GABRG2, WIZ, PRR15L, EVI5L, SPHKAP, AGPAT4, SPARC, ZNF460, SCRN2, CXCR4, DGKH, PTPRE, OXNAD1, CASP8, AARS2, CD200, CELF4, CHCHD3, ASAP3, COL2A1, FGF9, GPR83, CDK5RAP3, ANKS3, BIRC3, RPRD2, ZNF717, UBIAD1, PCDHA1, NAALAD2, ACADVL, POLR3F, F2RL3, MSMO1, MRPS18B, MTA1, HEY2, PLET1, ARF4, TMEM178B, ANGPTL2, ZNF700, S1PR3, CDK17, FUT1, MYF6, TCF3, CCT8L2, DMAC2L, GRAP, WASHC2A, OTULIN, SH2D7, KRTAP4-9, MUC5B, HSP90AA1, YBX3, IGF1, CFAP61, CTCFL, CSGALNACT2, SYNJ2BP-COX16, KRT16, C15orf62, ZNF705D, GAMT, NPAP1, RDX, DIP2A, CFAP91, MYBL2, KRTAP10-6, DRAXIN, PET117, CD33, ADAT1, OR7D4, ASCC2, RTF1, GOLGA8A, GYPE, HSD17B1, LPGAT1, ANTXR1, H2BC5, VCL, SLC22A3, ZNF597, RGS20, PATE1, RUNX1, SERPINB9, AUNIP, ZFP92, STK36, PLXNA3, FBXO36, COL5A2, MYO1A, KCNC4, TCP11L1, TEX28, MUC22, ST3GAL3, BTRC, TET3, SERPINB8, DPH5, KLHDC7A, PPP1R18, NOTCH3, RBM47, SAA2, IER5L, IGFN1, KCNMA1, CORO1C, NXPH1, PRR30, NDUFA11, CLEC18A, ABCC9, SLC25A43, F7, ZNF605, RHBDL3, KLRD1, TMEM106B, FAM169A, SLC2A8, COL4A1, GTF2A1, ZNF414, KRT19, PAK1IP1, SPATA6L, PRAMEF12, PPP5C, CCSAP, SIGLEC1, PCDHA4, ANXA10, SLC16A13, PLAA, ZP4, ARRDC2, SNX14, GOSR2, DVL3, HSD3B1, SQLE, TBXAS1, ULK4, UBP1, SLC17A5, SLC35G1, SRD5A2, ZNG1B, WDR76, RAB11FIP3, VWA8, BHLHE40, SPDYE5, SPINDOC, XPO4, RTN4IP1, BEX5, ST7L, MYOD1, MSLN, KCNC1, PARP16, GPN1, STAG1, CDYL, PI15, PAIP2B, RBM20, TACC1, ACP7, KDM6B, INTS10, SPATA12, RAD51, AHCTF1, UBE3D, MARCHF10, QKI, BICC1, SPSB4, HYOU1, RTF2, RPRD1B, SCN8A, IQUB, BIRC2, COX11, NUP62, ZNF785, KLHL27, ACSM2B, INHBC, SERPINH1, SMARCA1, RBP5, GNAQ, GCDH, CCDC125, DORIP1, SLC25A6, NLGN2, ZNG1E, AICDA, BRS3, RFX1, NOP10, SARM1, RAB3GAP1, BCL9L, PLAUR, TTLL13, DPCD, C2orf81, RIPK4, EHF, GPC4, HLTF, COG3, ZNF483, OBSCN, PDCD6, MPI, PCCA, EIF5A, NIPAL2, ARPP21, IER5, GSTA4, TXNDC16, SNX30, ZNF219, ENHO, TEKTIP1, PMP22, EPB41L4A, LIPE, COL17A1, RAB20, GCA, ZKSCAN4, DNAAF5, ZSCAN1, MYO10, H2AP, ATG4B, TMEM120B, AP3S1, SMYD3, PAQR3, FAM204A, MED28, HSFY1, PLA2G12B, BDP1, PPP2R1A, WDR77, ERCC2, KLK4, PCDH8, KNCN, ZC3H4, FHOD3, TFG, SPTBN5, RDH5, ZNF274, SLAMF1, MTHFSD, NCALD, FOXC2, ATP5MF, MED19, RPS3A, SPDYE2, DELE1, SRCIN1, HDAC5, OSCP1, EXO1, TIGAR, KIF5A, NGEF, BPTF, SLC25A27, MARVELD1, PINX1, TMEM256, SLAMF9, MEPCE, POLG2, BDKRB1, EPHB6, SLC12A8, MPZL1, CACNA1E, OR2S2, SLC35E2B, ACTRT3, CARM1, IFT80, ANKRD16, ZNF665, SCAMP2, ADARB1, NPIPA2, FIMP1, GABARAP, EGF, DYM, CROCC, GSG1L, AFF3, GLIPR2, ARAF, EEPD1, SWT1, PRRT3, CHRM3, FAM193B, PTPRN2, SERINC3, MORN5, DDTL, KIF19, PCDHA2, FADS2, C19orf25, PCDHA3, C19orf53, SACK1F, ZNF263, CNIH1, SDCCAG8, EPHB2, DEPP1, UGT2B28, DNAJC7, MANBAL, SLC4A1AP, UQCRC2, OTUD7A, ADAMTS10, CINP, RAB7B, CAPZA2, GALNT8, EIF3I, AGBL5, TAF1D, PPIL1, UBAP1, LAD1, JPH1, TXNDC15, LPIN3, ZNF396, ZNF511, PRIM2, REXO4, GABPB1, ATP1A2, PERP, TRIM41, RAB15, FANCE, ZMIZ2, ST6GALNAC3, UBE2R2, CDH18, SPATA1, SFPQ, TRMT11, CKAP2, PRY, ADAMTS5, IL36R, RNF19A, HRG, TOP3B, CD2, RRM1, INF2, ZNF749, NRM, HSD3B7, PRY2, PCGF3, P4HTM, ZNF33A, RCAN1, SLC35B3, RDH11, IMMP2L, MUC6, AKAP1, BRPF3, CTAG1B, MRPS17, NUP98, STX10, TTC9, PHC3, ZNF337, CNPY1, MTMR11, BCL7C, ZCCHC2, METAP2, TUBB4B, CMTM7, ARHGEF39, NPC2, MARCHF3, PXYLP1, ERBB3, PSMB11, LMCD1, SPOCK3, PPM1D, PCDHA13, FLT4, KLC1, C1QL1, CHMP1A, SLC39A7, AHNAK, B3GAT2, BTN3A1, TUFM, UBE4B, GAL3ST3, SLC12A1, JRKL, OXTR, TCIM, CACNG3, PSMD7, UQCRH, SELENOS, GABBR2, CDC42BPG, ARHGAP6, TNFRSF14, ADAM28, PPP2R2B, SHISAL1, TMEM98, TMEM175, SRP19, PTCHD1, LYPD1, LRRC8D, RO60, VSIG10, HNRNPA2B1, ENTPD3, ALS2, MYCBP, GH2, TRAIP, EYA1, PML, CA5A, TESPA1, ZNF282, DUSP15, CLCA2, MAPKBP1, KIAA1755, AMDHD1, FARP1, ASPA, THSD7A, ROCK2, CDK14, ARL17A, LOC102724197, PAN2, GNG2, CYB5D2, LZTS3, MRPL24, TMEM267, DUSP14, HPN, OPLAH, ZNF394, POLB, FBH1, DPP8, TPCN1, ABRAXAS2, SEC14L3, WNT10A, DGCR6L, RFXANK, KLF4, FHIP1B, EVC2, ASPG, MED18, ABT1, SLC39A1, DZIP1L, GARIN3, RBPMS, NKIRAS1, DDX18, SLCO6A1, C20orf96, EEF1E1, LOC101060445, NPSR1, DIS3L2, PPFIBP2, LSM5, MSL1, SERINC2, MRPL47, EIF4E2, FOXQ1, NCKAP5, DEFB110, PSG5, MOK, TMEM139, SLC22A14, C5orf63, SEMA4D, CGREF1, ZBTB22, MMD2, TANC1, TRIM10, ADAMTSL1, SDHD, MRPS34, NDUFA1, BCL7B, TXLNG, RAB34, TCAF1, NMB, CDKAL1, MLC1, MEGF11, ISLR2, HNF4A, DPF3, COQ7, CARD16, SLC38A5, ZNF714, NAT1, RIOX2, AK5, RASL10A, MTHFD1L, LPA, TRIM31, DLG1, RAP1GDS1, CDK15, PDE6D, MICU1, AGXT2, DHX38, GAA, NBEA, CCDC157, AIP, SETDB2, PRSS38, ANXA9, PHF11, KRT85, DDX17, SPINT1, ZNF264, DECR1, ZNF780A, IRAK3, PPP1R12B, ZFC3H1, EXOC4, CBLL1, MATCAP2, ZNF496, ANKRD17, ANKS1A, CRHBP, SNW1, PATE4, GADD45B, CLEC7A, DRAM1, FNTB, CNGA1, RSPO1, GABARAPL2, RAB44, RNF24, PGAP4, FOXJ1, CTAGE4, RBP3, CPLX2, TSLIG1, SELENOH, TFEB, SCHIP1, OBP2B, TNFRSF19, TECPR2, SOAT1, CCDC28B, FMOD, PSG1, LYPD4, IL31RA, ZNF705A, NFATC3, PHF19, GCNT2, GYG2, MAGI3, APEX2, OSBP, ERICH6B, KREMEN1, CSNK1G2, EEF1AKMT2, BIN1, ZNG1A, ADRA1A, VN1R1, WASHC4, PNPLA7, ARHGAP23, IL1B, NASP, ASB7, RIPK2, SULF1, RFX7, BTBD19, KLK2, POTEC, RNGTT, NAAA, ELOB, EML6, PNPLA2, TMPRSS5, GRIN1, HSFY2, DEF8, GRAP2, KCTD16, IFI30, CCNL1, HMCN1, IER3IP1, ALKBH2, MOB3C, NLRC5, CHURC1, PRTG, AVL9, PRG2, ZNF98, PTPN1, RASSF5, CHCHD1, CDK18, CEP43, AHNAK2, C19orf18, P2RX7, TAF8, VDR, JPH2, MKLN1, NAV1, PCTP, AR, NES, PTGDR2, SOCS4, DHRS4L2, MTRF1L, ASB10, TFPI2, SLC68A1, FUOM, RACGAP1, IFIT5, TNNI2, ZNF286A, METAP1D, PRKAG3, C4orf36, SOHLH1, BTNL3, TNFAIP3, CTAG1A, CRELD1, MSRA, SP5, PDLIM2, RAPGEF6, B3GNT5, KRTAP4-1, ERBIN, TNFRSF10D, LRPPRC, MDC1, FIBCD1, VPS39, PLCE1, KLF14, AP1G2, AASDHPPT, CALCB, IGFBP3, COXFA4, INTS6, ZDHHC24, CLEC14A, BRSK2, SPDYE6, MRPL33, ADCY1, CFDP1, SCYL2, FAM219A, H2AC20, RNF44, STIMATE, DNAJC1, HNF1B, LRPAP1, TMTC2, MMP24, KIF4B, LAMA2, ANTXR2, VAV3, C11orf21, HMGCS2, GGACT, ARL11, LNPK, UBA2, SLC12A4, LSS, SPATA31D4, IL12RB2, XAGE1B, CRYL1, FAM217A, NECAB2, CACNB4, SLF2, PMFBP1, KRT5, DTD1, MAGEB18, AGAP3, NEBL, UBE2Q1, ILRUN, ARHGAP30, CLCNKA, AAMDC, FAM107B, SMPD1, TMEM14B, RNF149, CTAGE8, RASL11A, ARX, IL36RN, DYSF, TBCEL, SLFN13, ST7, PTMS, CHRNE, ICMT, COL6A2, ABCB6, CLBA1, CAPN10, SLC44A5, GGT7, HPRT1, SOST, DOCK8, MRPL46, CPLX3, SLC12A9, LAMP5, UFL1, ADAM19, CCDC24, NPIPB6, ADGRG2, GTF3C3, GRIP1, NEMP1, BAK1, KLF17, FANCD2OS, LARP6, FZD1, TMEM134, HRCT1, LAX1, TNFRSF1A, SLK, SEL1L3, HTR3C, ATG2A, COX16, ARSG, MBD3L1, METTL15, SYNM, PCDHGA2, AUP1, KCNJ14, COL1A2, DLEU7, BPIFB1, ZNF12, PHB1, KLF15, PILRA, BKGD, GLRX, PLXDC2, SLC61A1, TMEM218, COL8A1, NDST1, SLC7A8, TRIL, CDK5R2, CTAGE9, ATF2, SLC22A6, BTN3A2, ZFTRAF1, CARHSP1, ABHD18, B4GALNT2, NDUFC1, MED20, PSME3IP1, CD5L, ZNF774, HAPLN3, BRCC3, HDGFL3, TRMT10A, TEKT4, TSC22D4, CCBE1, P2RY6, MTMR6, HSD17B3, PJA1, SUPT6H, CD101, RCAN2, AMBN, COCH, ABCC10, COG7, SLC9C1, ZFP64, RPAP3, CTRB2, ANKK1, FRMD5, CKLF, SUPT16H, ZCCHC9, LINGO4, GOLGA6D, NAIP, CHAF1B, SYNE1, WWC3, GGT1, DIS3L, ACACA, HAAO, CPOX, GOLGA6B, BORCS8, PPP1R9B, CCL28, PLCD4, SNAP47, NEMP2, BNIPL, SLC41A3, HES1, TBX22, ADAMTS14, ZBTB5, EBAG9, KDM6A, MPP7, HAPLN2, CLEC12A, ICOS, ZSCAN5A, IGSF9B, CCDC112, C1orf74, CRTAP, FAM153A, MLLT3, PYCR1, CDC16, CDC123, MAST2, CCNJ, DCUN1D4, MEPE, FOXI1, RGS8, BRD3, SPRY4, HIVEP1, IL1RAP, GPATCH2, CABP7, HK3, CTSH, COL3A1, ZG16, IQCJ-SCHIP1, PEG10, DGCR6, RYR1, NFE2, ATG4A, MBNL3, PWWP2A, TIGD5, LMOD2, ZSWIM3, MMP16, TMEM8B, PLEKHG7, MAP10, UTY, MEX3B, DEAF1, ITGB5, GPC3, ERC1, CATSPERQ, UBE2W, NOC3L, RPL28, RBMX2, CALCA, CD276, CIROZ, KCNG3, MON2, SPDYE2B, ANKS6, UGT1A8, SDHAF1, CDK2AP2, IFITM3, MTCH1, SKAP1, GNAT1, PCGF6, GOLM1, MRPL11, CNOT1, NIN, XPNPEP3, BGLAP, TAF4B, NFIC, LAMP1, STMP1, SMIM15, TMEM234, CACNB1, GLRB, SRPK3, NEK6, AP1G1, TYK2, COL4A5, RBMY1D, CAMK1, COL7A1, PRR13, TIMM8B, MAJIN, ACKR4, WDR87, PHLDB1, ZNF778, KIF26B, ZNF618, TMEM42, SLC17A1, TMEM141, SWI5, LRMDA, DOK3, SLC7A6, GGA3, RMDN2, TNFRSF8, TM2D3, UNC13A, FBXO46, FGFR1OP2, FAM9C, RBMS2, MCM9, AIF1, DCLRE1A, GJC2, SRRD, FLAD1, HPGD, FMNL3, CHST14, CHCT1, CD160, IFRD2, ZNF775, STARD9, SMARCD2, RYK, INSIG1, ARID4A, KAT8, GUCA1A, MUC4, CPD, AMELX, ASXL2, ZFYVE16, TMPRSS11E, ZNF346, ANKRD52, KATNIP, TET2, RBP1, PRAMEF19, HMGCR, TMEM50B, TFE3, PPCS, TTC23, PROCR, PDIA2, C3orf52, PCDHA11, MYOZ3, STAM, GPR19, GXYLT2, EFCAB7, MTAP, NUP43, RPS20, LCORL, IL6ST, PPM1G, LTB4R, MBD1, TRMT13, AP2B1, MOCS1, PSMC6, TENT5D, EIF2B2, SS18L2, FKBP9, TMEM185B, RUNDC1, MS4A2, FRG1, COX5A, CNIH4, SSRP1, TRAF3IP3, CCDC136, PMF1-BGLAP, SMG9, PCDH7, SACK1G, CDKL3, SERPINB10, ADRA2B, LPAR5, TSPAN1, CD5, SPHK1, BCCIP, WDR18, PAX3, SUMO4, PHACTR4, PARPBP, H1-10, TXK, BLVRA, ZNF646, ZSWIM7, SSTR3, WFS1, LRRC43, GARIN1B, GPR15, RHOF, PLEKHG6, XKR3, WNT7B, CYRIB, SLC4A1, ANKS4B, POPDC1, DNPEP, MBNL2, STAT5B, RAP1B, RBM41, CIMIP2B, TCL1A, SLC30A2, LYPD3, ADAMTS12, ITGA7, WNT3, SESTD1, CLCN2, XKR9, SFXN5, ADAM22, AHDC1, WSCD1, DTHD1, AHCYL1, CCDC198, PCDHAC1, TRIM49D1, TMEM170A, PRPF31, TRAF4, MTFP1, TTC22, QPRT, FAM135B, TEKTL1, ERP29, USH1G, SEC61A1, GDF5, PCDHA9, TECPR1, CCL21, COMMD4, RAD51B, DCANP1, BRF2, MAPRE2, NFATC1, CIMIP1, MEGF6, EDA2R, MID1, LIMS1, TMEM150C, ISCA2, PLA2G4F, OVOL1, PGP, PHF12, NOL6, HSD17B2, RIOK1, GOLGA6A, ABCC3, FANCF, ASPRV1, TSPYL5, ZNF471, IL2RA, SGO1, ESYT3, PLP2, B3GNT7, KLHL40, CREB3L1, PKHD1, HYAL4, HBP1, GOLGA8B, PDGFC, CEP95, FTSJ3, POLR3E, TACSTD2, CFAP20DC, PIANP, GGTLC1, LIM2, MYO9B, FAM221B, SEC14L2, CRB3, CDK20, RPS5, SEPHS2, ULBP2, ENTHD1, CORO1A, RAPGEFL1, HOXB6, SHC1, SLC22A7, KIRREL3, NCDN, PRICKLE3, IREB2, F11R, TAB1, PTPN14, DBNL, UBXN8, HINT2, KRTAP5-11, PCDH15, BSCL2, CXCL1, CRPPA, TEX26, ASXL1, ATP9B, UBL4A, BPY2, APCDD1, ATP6V0E2, FOXJ2, NSMF, ZNF747, ADAM33, CCP110, SNRPD1, RBMY1A1, HOXB7, SNRNP48, TWIST2, ART3, MAX, XAGE1A, LHX2, RIPOR3, PCDHA8, AFM, LIG3, CYP2R1, SUMO1, DISP3, DDB2, ADGRE3, GPR52, NRG1, VGLL1, EFHD1, ARSB, FZR1, ARF5, GPR37, CDKN2D, DNAJC21

Column: Table_10.xlsx-Sheet1-Supplementary_Table_10_Surveying_results_of_the_annotation_genes_for_the_top_10_circRNAs_in_docetaxel-resistant_and_docetaxel-sensitive_breast_cancer_cells
Caption: coactivation, intracellular trafficking, chromatin remodeling, and negative regulation of the TGF-beta signaling pathway ( **Supplementary Table 10**)  Click here for additional data file
Genes (16): PSMD5, BPTF, SULT2B1, COA1, DRC8, PCLO, LDLRAD4, GRM4, RTTN, ARL1, CHD4, NPAS3, NCOA3, TENM3, KIAA0319L, SNX14

Column: Table_9.xlsx-Sheet1-Unnamed_3
Caption: 7 q21.12-q21.2 was a common region dominated by DNA amplification and RNA overexpression ( **Supplementary Table 9**)  Click here for additional data file
Genes (6): ABCB4, CDK14, RUNDC3B, ADAM22, AKAP9, ABCB1
